Source: Rummagene, which extracts columns of genes from supplementary tables. Genes are given as human symbols even where the study used another organism, and not in the table's order.

Genes (21): IDO1 RIN2 CXCL10 MEP1B ISG20 CACNA1I CXCL11 CCL8 SECTM1 NTRK2 DPYS PLEKHA4 HAPLN3 SLC30A4 TNFSF10 CASK GBP1 CSF1 SMTNL1 SIDT1 ENPP2
Column: DataSheet_1.docx-5-Genes
Caption: criteria for SLE (25, 26). The clinical information of the study subjects is in **Table S1**  Click here for additional data file

Genes (20): IFI27 USP18 OAS1 PLSCR1 LAMP3 IFI44L SIGLEC15 IFI6 EPSTI1 LY6E OAS2 HERC5 ISG15 RTP4 MX1 SPATS2L OAS3 IFIT3 RSAD2 IFIT1
Column: DataSheet_1.docx-6-Genes; DataSheet_1.docx-7-Induction_fold_by_GSK126_in_lymphoma_cell_lines
Caption: criteria for SLE (25, 26). The clinical information of the study subjects is in **Table S1**  Click here for additional data file

Paper: PMC8044841
